Paper: PMC9682263
Source: Rummagene, which extracts columns of genes from supplementary tables. Genes are given as human symbols even where the study used another organism, and not in the table's order.

Column: DataSheet1.docx-0-Gene_name
Caption: Click here for additional data file
Genes (10): FABP1, HPX, A2ML1, ERMN, COL28A1, PTAFR, ST8SIA6, FEV, POLD4, EFCC1

Column: fgene-13-1030886.pdf-3-Upregulated
Genes (10): FABP1, DBI, A2ML1, ASMTL, C12orf75, SEBOX, CSRP1, MSMB, DCDC2, SPTBN5

Column: fgene-13-1030886.pdf-3-Downregulated
Genes (8): WBP1L, TIMP3, AOAH, ADM, SCN4A, PTPN1, ANK1, EPAS1

Column: fgene-13-1030886.pdf-5-Upregulated
Genes (10): APOA1, RAB7B, CSPG4, SOD3, IGFBP5, WDR6, ERMN, HPX, CHGB, POLD4

Column: fgene-13-1030886.pdf-5-Downregulated
Genes (9): CAT, DOCK5, ANK3, FSHR, SMPD3, ST8SIA6, PTAFR, EFCC1, AKAP12
